Paper: PMC10024110
Source: Rummagene, which extracts columns of genes from supplementary tables. Genes are given as human symbols even where the study used another organism, and not in the table's order.

Column: mmc7.xlsx-Assay_details-Gene_name
Caption: Supplementary Table S6
Genes (16): EPCAM GAPDH HTRA2 MRPL1 MRPL18 MRPL19 MRPL23 MRPL43 MRPL47 MRPL49 MRPS10 MRPS16 MRPS23 MRPS6 MUC4 RAB25

Column: mmc7.xlsx-PRM_results-Gene_name
Caption: Supplementary Table S6
Genes (15): EPCAM HTRA2 MRPL1 MRPL18 MRPL19 MRPL23 MRPL43 MRPL47 MRPL49 MRPS10 MRPS16 MRPS23 MRPS6 MUC4 RAB25

Column: mmc4.xlsx-Mei_Yang_Qian_2017-Unnamed_4
Caption: Supplementary Table S3
Genes (10): CAV1 COL6A1 COMP CTSZ HMGB1 LGALS1 POSTN S100A4 SFRP2 TF

Column: mmc4.xlsx-Mei_Yang_Qian_2017-Unnamed_7
Caption: Supplementary Table S3
Genes (6): CSNK2A2 ENAH GOLM1 RAC1 SRC YBX1

Column: mmc4.xlsx-HCMDB-Unnamed_1
Caption: Supplementary Table S3
Genes (96): ACE ACP5 ACTB ADAM15 AGER AKT2 ALDH1A1 AMBP ANGPTL2 ANTXR1 ARHGDIB ARHGEF1 ASPN ATP6V1C1 BGN CAV1 CD40 CDH13 COL3A1 CORO1C CTSS CTSZ CXCL12 DDR1 DPEP1 EFEMP1 EHD2 ELMO1 ENPP1 ENTPD1 ESAM FBLN5 FHL2 FLNA GNA13 GPX3 GSN GSTM1 HMGB1 HP HRG HSP90B1 HTRA1 HTT HVCN1 KNG1 KRT34 LARP7 LCP1 LGALS1 LRG1 MAP2K7 MECP2 METAP2 MMP10 MMP11 MMP12 MRC2 MSN MTDH NEDD4L NEDD9 NME9 NRF1 NUCKS1 ORM2 PLA2G2A PLAU PLS3 POSTN PTGIS PTK7 PTPN6 RASSF5 RSF1 S100A4 SELPLG SERPINA5 SERPIND1 SERPINE2 SERPINF1 SFRP2 SLPI SND1 SOD3 SPN TAGLN TBK1 TIMP3 TNFSF13 TNS4 TPM2 TSC2 TYMP VCAN WASF2

Column: mmc4.xlsx-HCMDB-Unnamed_4
Caption: Supplementary Table S3
Genes (103): ABI1 ADAM17 ADGRE5 AIFM1 ALCAM ANXA7 API5 ARMC8 C1QBP CBR1 CD151 CD81 CHUK CLDN3 CNTN1 COPS3 CRMP1 CRYAB CSNK2B CTNNA1 DDA1 DPP4 EIF3I ENAH EPS8 ESRP1 FASN FSTL1 FUS FXR1 G3BP1 G3BP2 GNAI1 GSK3B HNRNPA1 HNRNPAB HNRNPK HSPA9 HTRA2 IDH1 IGF2BP1 IGSF8 INPPL1 KHDRBS1 KRT18 KRT19 KRT7 KRT8 LAMTOR1 MAGED1 MAP2K4 MAPK9 MARK2 MLH1 MRPL44 MSR1 MUC1 MYH9 NDUFA13 NDUFB9 NR2F2 NRAS NUDCD1 OPCML OTUB1 PARVB PBXIP1 PCBP1 PPP2CA PRKAA1 PRKDC PROC PSME3 RAB1A RAB1B RAB25 RAB27B RAB5A RABEP1 RAC1 RACK1 RALA RELA ROCK2 S100B SCRN1 SDHB SERBP1 SMARCB1 SP3 SPINT1 SPINT2 SRC STOML2 STX6 SYTL2 TSG101 TUBB4B UMPS UNC45A UPF1 YBX1 YES1

Column: mmc4.xlsx-HCMDB-Unnamed_7
Caption: Supplementary Table S3
Genes (5): EPCAM ITGA6 MUC4 SERPINB5 TSC2

Column: mmc4.xlsx-HCMDB-Unnamed_10
Caption: Supplementary Table S3
Genes (8): CNBP EGFR FBN1 GRN KRT5 KRT6A LOX VCAM1
